Paper: PMC8499529
Gene lists read by software from the paper's tables and supplementary files (Rummagene). Names were converted to human gene symbols, whatever the organism studied; row order is not kept.

Column: fphys-12-737481.nxml--Unnamed_0
Caption: was used as the house-keeping gene for detecting C. perfringens alpha-toxin gene, plc, expression (**Table 3**)  Quantitative real-time PCR primer sequencesGAPDHCLDN-1CLDN-3CLDN-5OCLNMUC-2ZO-1IL-6IL-10TGFB1TNF-α16s rDNAplc
Genes (7): GAPDH, IL10, IL6, MUC2, OCLN, TGFB1, TJP1
